Paper: PMC8770537
Gene lists read by software from the paper's tables and supplementary files (Rummagene). Names were converted to human gene symbols, whatever the organism studied; row order is not kept.

Column: Table_1.docx-0-Gene
Caption: lesion and a pulmonary nodule to identify potential therapeutic targets ( Figure 1C and **Supplemental Table 1**)  Click here for additional data file
Genes (19): PTPRD, ARID2, SDC4, MDM2, H3C1, FH, EGFR, XPC, USHBP1, H3C2, SPTA1, CFHR1, PAK1, TRPS1, GATA1, ACVR2A, TP53, TUBG1, TRRAP
